Gene lists read by software from the paper's tables and supplementary files (Rummagene). Names were converted to human gene symbols, whatever the organism studied; row order is not kept.

Genes (14): GBP2 KRAS NSDHL NTS PAG1 PDE3A PENK PSMC3 RHOB RPL23 SLC34A2 SNRPB TUBB4B ZNF564
Column: pone.0123047.s007.xlsx-Table_S6_C2_CPREACTOME_trt_5_--Unnamed_315

Genes (13): GBP4 LHB NTSR1 OCRL PAK1 PDE3B PF4 PSMC4 RHOC RPL23A SLC34A3 SNRPD1 ZNF565
Column: pone.0123047.s007.xlsx-Table_S6_C2_CPREACTOME_trt_5_--Unnamed_316

Genes (13): GBP5 LHCGR NTSR2 OSBP PAK2 PDE5A PMCH PSMC5 RHOG SLC35A1 SNRPD2 TUBG1 ZNF566
Column: pone.0123047.s007.xlsx-Table_S6_C2_CPREACTOME_trt_5_--Unnamed_317

Genes (11): GBP6 OBSCN OXCT1 PDE6A PNOC PRKN PSMC6 RND1 SLC35A2 TUBG2 ZNF567
Column: pone.0123047.s007.xlsx-Table_S6_C2_CPREACTOME_trt_5_--Unnamed_318

Genes (12): GBP7 OPN1LW P4HB PDCD1 PDE6B POMC PSMD1 ROBO1 SLC35A3 SNRPD3 TUBGCP2 ZNF569
Column: pone.0123047.s007.xlsx-Table_S6_C2_CPREACTOME_trt_5_--Unnamed_319

Genes (12): GH1 OPN1MW PCCA PDCD1LG2 PDE6G PPBP PSMD10 ROBO2 SLC35B2 SNRPE TUBGCP3 ZNF570
Column: pone.0123047.s007.xlsx-Table_S6_C2_CPREACTOME_trt_5_--Unnamed_320

Genes (12): GH2 OPN1MW2 PCCB PDE9A PDIA3 PPY PSMD11 ROBO3 SLC35B4 SNRPF TUBGCP5 ZNF571
Column: pone.0123047.s007.xlsx-Table_S6_C2_CPREACTOME_trt_5_--Unnamed_321

Genes (12): GHR OPN1SW PCYT1A PDGFA PDPK1 PSMD12 ROCK1 RPL24 SLC35C1 SNRPG TUBGCP6 ZNF577
Column: pone.0123047.s007.xlsx-Table_S6_C2_CPREACTOME_trt_5_--Unnamed_322

Genes (12): GRAP2 OPN3 PCYT1B PDGFB PHLPP1 PRLH PSMD13 RPL26 SLC35D1 SNUPN TYMS ZNF582
Column: pone.0123047.s007.xlsx-Table_S6_C2_CPREACTOME_trt_5_--Unnamed_323

Genes (13): GRB2 OPN4 PCYT2 PDPK1 PIK3AP1 PRLHR PSMD14 ROCK2 RPL26L1 SLC35D2 TGS1 UBA52 ZNF583
Column: pone.0123047.s007.xlsx-Table_S6_C2_CPREACTOME_trt_5_--Unnamed_324

Genes (12): GSK3A OPN5 PECAM1 PEMT PIK3CA PROK1 PSMD2 RPS6KA1 SLC36A1 TNFSF13 UBE2C ZNF584
Column: pone.0123047.s007.xlsx-Table_S6_C2_CPREACTOME_trt_5_--Unnamed_325

Genes (12): CNOT12 HCK OPRD1 PEX11A PF4 PIK3CB PROKR1 PSMD3 RPS6KA2 SLC36A2 UBE2D1 ZNF585A
Column: pone.0123047.s007.xlsx-Table_S6_C2_CPREACTOME_trt_5_--Unnamed_326

Genes (12): HCST OPRK1 PF4V1 PGS1 PIK3CD PROKR2 PSMD4 RPS6KA3 SLC37A4 TNPO1 UBE2E1 ZNF585B
Column: pone.0123047.s007.xlsx-Table_S6_C2_CPREACTOME_trt_5_--Unnamed_327

Genes (13): HECTD3 OPRL1 PFN1 PHOSPHO1 PIK3R1 PSMD5 PTAFR RPL27 RPS6KA4 SLC38A1 TPR WEE1 ZNF587
Column: pone.0123047.s007.xlsx-Table_S6_C2_CPREACTOME_trt_5_--Unnamed_328

Genes (13): HERC2 OPRM1 PHYH PIK3CA PIK3R2 PSMD6 PTCH1 RPL27A RPS6KA5 SLC38A2 UBA52 XPO1 ZNF589
Column: pone.0123047.s007.xlsx-Table_S6_C2_CPREACTOME_trt_5_--Unnamed_329

Genes (13): HERC5 OR10A2 PI4K2A PIK3CB PIK3R3 PSMD7 PTCH2 RPL28 RPS6KA6 SLC38A3 UPF2 YWHAE ZNF595
Column: pone.0123047.s007.xlsx-Table_S6_C2_CPREACTOME_trt_5_--Unnamed_330

Genes (13): HGF OR10A3 PI4K2B PIK3CG PJA1 PSMD8 PTGDR RPL29 RRAS SLC38A4 UPF3A YWHAG ZNF596
Column: pone.0123047.s007.xlsx-Table_S6_C2_CPREACTOME_trt_5_--Unnamed_331

Genes (14): HLA-A LPAR1 OR10A4 PI4KA PIK3R1 PJA2 PSMD9 PTGER1 RPL3 RXRA SLC38A5 UPF3B ZNF597 ZW10
Column: pone.0123047.s007.xlsx-Table_S6_C2_CPREACTOME_trt_5_--Unnamed_332

Genes (14): HLA-B LPAR2 OR10A5 PI4KB PIK3R2 PLCG1 PSME1 PTGER2 RPL30 SCN1B SLC39A1 WDR77 ZNF599 ZWILCH
Column: pone.0123047.s007.xlsx-Table_S6_C2_CPREACTOME_trt_5_--Unnamed_333

Genes (14): HLA-C LPAR3 OR10A6 PIK3C2A PIK3R3 PLCG2 PSME2 PTGER3 RPL31 SCN2A SLC39A10 XPO1 ZNF600 ZWINT
Column: pone.0123047.s007.xlsx-Table_S6_C2_CPREACTOME_trt_5_--Unnamed_334

Genes (12): HLA-DMA LPAR4 OR10A7 PIK3C2B PIK3R5 PPP2CA PSME4 PTGER4 SCN2B SLC39A2 XRN1 ZNF605
Column: pone.0123047.s007.xlsx-Table_S6_C2_CPREACTOME_trt_5_--Unnamed_335

Genes (12): HLA-DMB LPAR6 OR10AD1 PIK3C2G PIK3R6 PPP2CB PSMF1 PTGFR SCN3B SLC39A3 YWHAB ZNF606
Column: pone.0123047.s007.xlsx-Table_S6_C2_CPREACTOME_trt_5_--Unnamed_336

Genes (13): HLA-DOA LTB4R OR10AG1 PIK3C3 PLA2G4A PPP2R1A PTGIR PTTG1 RPL32 SCN4A SLC39A4 YWHAZ ZNF607
Column: pone.0123047.s007.xlsx-Table_S6_C2_CPREACTOME_trt_5_--Unnamed_337

Genes (12): HLA-DOB LTB4R2 OR10C1 PIK3CA PLAT PPP2R1B PTH RAD1 SCN5A SLC39A5 ZFP36 ZNF610
Column: pone.0123047.s007.xlsx-Table_S6_C2_CPREACTOME_trt_5_--Unnamed_338

Genes (13): HLA-DPA1 MAP2K1 OR10G2 PIK3CB PLAU PPP2R5A PTH1R RAD17 RPL34 SCN7A SLC39A6 ZFP36L1 ZNF611
Column: pone.0123047.s007.xlsx-Table_S6_C2_CPREACTOME_trt_5_--Unnamed_339

Genes (11): HLA-DPB1 MAP2K2 OR10G3 PIK3CD PLAUR PPP2R5B PTH2 RAD21 SCN8A SLC39A7 ZNF613
Column: pone.0123047.s007.xlsx-Table_S6_C2_CPREACTOME_trt_5_--Unnamed_340

Genes (11): HLA-DQA1 MAPK1 OR10G4 PIK3CG PLCG1 PPP2R5C PTH2R RAD9A SDCBP SLC39A8 ZNF614
Column: pone.0123047.s007.xlsx-Table_S6_C2_CPREACTOME_trt_5_--Unnamed_341

Genes (12): HLA-DQA2 MAPK3 OR10G7 PIK3R1 PLCG2 PPP2R5D PTHLH RANBP2 RPL35 SEMA3A SLC3A1 ZNF615
Column: pone.0123047.s007.xlsx-Table_S6_C2_CPREACTOME_trt_5_--Unnamed_342

Genes (12): HLA-DRB1 MAPK7 OR10G8 PIK3R2 PLEK PPP2R5E PYY RANGAP1 RPL35A SEMA3E SLC3A2 ZNF616
Column: pone.0123047.s007.xlsx-Table_S6_C2_CPREACTOME_trt_5_--Unnamed_343

Genes (12): HLA-DRB3 MC1R OR10G9 PIK3R3 PLG PRKACA QRFP RB1 RPL36 SEMA4A SLC40A1 ZNF619
Column: pone.0123047.s007.xlsx-Table_S6_C2_CPREACTOME_trt_5_--Unnamed_344

Genes (12): HLA-DRB5 MC2R OR10H1 PIK3R4 POTEM PRKACB QRFPR RBBP4 RPL36A SEMA4D SLC41A1 ZNF620
Column: pone.0123047.s007.xlsx-Table_S6_C2_CPREACTOME_trt_5_--Unnamed_345

Genes (10): HLA-F MC3R OR10H2 PIK3R5 PPBP PRKACG RAMP1 SEMA5A SLC41A2 ZNF621
Column: pone.0123047.s007.xlsx-Table_S6_C2_CPREACTOME_trt_5_--Unnamed_346

Genes (11): HLA-G MC4R OR10H3 PIK3R6 PPIA PRKCB RAMP2 RBBP7 SEMA6A SLC43A1 ZNF624
Column: pone.0123047.s007.xlsx-Table_S6_C2_CPREACTOME_trt_5_--Unnamed_347

Genes (9): MC5R OR10H4 PIKFYVE PRKCQ RAMP3 RBL1 SEMA6D SLC43A2 ZNF625
Column: pone.0123047.s007.xlsx-Table_S6_C2_CPREACTOME_trt_5_--Unnamed_348

Genes (10): HMGB1 MCF2 OR10H5 PIP4K2A PRKG1 RBL2 RGR SEMA7A SLC44A1 ZNF627
Column: pone.0123047.s007.xlsx-Table_S6_C2_CPREACTOME_trt_5_--Unnamed_349

Genes (11): HRAS MCHR1 OR10J1 PIP4K2B PPIL2 PSMA1 RCC2 RHO SH3GL2 SLC44A2 ZNF641
Column: pone.0123047.s007.xlsx-Table_S6_C2_CPREACTOME_trt_5_--Unnamed_350

Genes (10): HSP90AB1 MCHR2 PIP5K1B PPP2CA PSMA2 REC8 RLN2 SIAH1 SLC44A3 ZFP69
Column: pone.0123047.s007.xlsx-Table_S6_C2_CPREACTOME_trt_5_--Unnamed_351

Genes (12): HSP90B1 MGLL OR10J5 PIP5K1C PPP2CB PSMA3 RFC2 RLN3 RPL37 SIAH2 SLC44A4 ZFP69B
Column: pone.0123047.s007.xlsx-Table_S6_C2_CPREACTOME_trt_5_--Unnamed_352

Genes (12): HSPA5 MLN OR10K1 PITPNB PPP2R1A PSMA4 RFC3 RPL37A RRH SLC2A2 SLC44A5 ZNF649
Column: pone.0123047.s007.xlsx-Table_S6_C2_CPREACTOME_trt_5_--Unnamed_353

Genes (12): HUWE1 MLNR OR10K2 PLA2G10 PPP2R1B PSMA5 RFC4 RPL38 RXFP1 SLC2A4 SLC46A1 ZNF655
Column: pone.0123047.s007.xlsx-Table_S6_C2_CPREACTOME_trt_5_--Unnamed_354

Genes (12): ICAM1 MMP3 OR10P1 PLA2G12A PPP2R5A PSMA6 RFC5 RPL39 RXFP2 SLC47A1 SLIT1 ZNF658
Column: pone.0123047.s007.xlsx-Table_S6_C2_CPREACTOME_trt_5_--Unnamed_355

Genes (11): COP1 ICAM2 MTNR1A OR10Q1 PLAAT3 PPP2R5B PSMA7 RPL3L RXFP3 SLC47A2 SLIT2
Column: pone.0123047.s007.xlsx-Table_S6_C2_CPREACTOME_trt_5_--Unnamed_356

Genes (11): ICAM3 MTNR1B OR10R2 PLA2G1B PPP2R5C PSMA8 RPL4 RXFP4 SLC4A1 SLIT3 ZNF708
Column: pone.0123047.s007.xlsx-Table_S6_C2_CPREACTOME_trt_5_--Unnamed_357

Genes (12): ICAM4 NET1 OR10S1 PLA2G2A PPP2R5D PSMB1 RPA1 RPL41 S1PR1 SLC4A2 SMAD2 ZNF773
Column: pone.0123047.s007.xlsx-Table_S6_C2_CPREACTOME_trt_5_--Unnamed_358

Genes (11): ICOS NGEF OR10T2 PLA2G2D PPP2R5E PSMB10 RPA2 RPL5 S1PR2 SLC4A3 SMAD3
Column: pone.0123047.s007.xlsx-Table_S6_C2_CPREACTOME_trt_5_--Unnamed_359

Genes (11): ICOSLG NMB OR10V1 PLA2G2E PRCP PSMB2 RPA3 S1PR3 SLC4A4 SMAD4 ZNF92
Column: pone.0123047.s007.xlsx-Table_S6_C2_CPREACTOME_trt_5_--Unnamed_360

Genes (12): IFI27 NMBR OR10W1 PLA2G2F PRKACA PSMB3 RPA4 RPL6 S1PR4 SLC4A5 SMARCD3 ZNF98
Column: pone.0123047.s007.xlsx-Table_S6_C2_CPREACTOME_trt_5_--Unnamed_361

Genes (10): IFI35 NMS OR10X1 PLA2G3 PRKACB PSMB4 RPS27 S1PR5 SLC4A7 SOS1
Column: pone.0123047.s007.xlsx-Table_S6_C2_CPREACTOME_trt_5_--Unnamed_362

Genes (11): IFI6 NMU OR10Z1 PLA2G4A PRKACG PSMB5 RPL7 RPS27A SAA1 SLC4A8 SOS2
Column: pone.0123047.s007.xlsx-Table_S6_C2_CPREACTOME_trt_5_--Unnamed_363

Genes (10): IFIH1 NMUR1 OR11A1 PLA2G4C PRKAR1A PSMB6 RPL7A SCT SLC4A9 SPTA1
Column: pone.0123047.s007.xlsx-Table_S6_C2_CPREACTOME_trt_5_--Unnamed_364

Genes (10): IFIT1 NMUR2 OR11G2 PLA2G4D PRKAR1B PSMB7 RRM2 SCTR SLC5A1 SPTAN1
Column: pone.0123047.s007.xlsx-Table_S6_C2_CPREACTOME_trt_5_--Unnamed_365

Genes (10): IFIT2 NPB OR14A16 PLA2G4F PRKAR2A PSMB8 RSF1 SHH SLC5A11 SPTB
Column: pone.0123047.s007.xlsx-Table_S6_C2_CPREACTOME_trt_5_--Unnamed_366

Genes (11): IFIT3 NPBWR1 OR14C36 PLA2G5 PRKAR2B PSMB9 RPL8 RUVBL1 SLC5A2 SMO SPTBN1
Column: pone.0123047.s007.xlsx-Table_S6_C2_CPREACTOME_trt_5_--Unnamed_367

Genes (11): IFITM1 NPBWR2 OR14J1 PLA2G6 PRKCA PSMC1 RPL9 RUVBL2 SLC5A3 SPTBN2 SST
Column: pone.0123047.s007.xlsx-Table_S6_C2_CPREACTOME_trt_5_--Unnamed_368

Genes (11): IFITM2 NPFF OR14K1 PLBD1 PRKCB PSMC2 RPLP0 SDCCAG8 SLC5A5 SPTBN4 SSTR1
Column: pone.0123047.s007.xlsx-Table_S6_C2_CPREACTOME_trt_5_--Unnamed_369

Genes (11): IFITM3 NPFFR1 OR1A1 PLD1 PRKCD PSMC3 RPLP1 SEC13 SLC5A6 SPTBN5 SSTR2
Column: pone.0123047.s007.xlsx-Table_S6_C2_CPREACTOME_trt_5_--Unnamed_370

Genes (11): IFNA1 NPFFR2 OR1A2 PLD2 PRKCE PSMC4 RPLP2 SEH1L SLC5A7 SRC SSTR3
Column: pone.0123047.s007.xlsx-Table_S6_C2_CPREACTOME_trt_5_--Unnamed_371

Genes (11): IFNA10 NPS OR1B1 PLD3 PRKCG PSMC5 RPN1 SGO1 SLC5A8 SREBF1 SSTR4
Column: pone.0123047.s007.xlsx-Table_S6_C2_CPREACTOME_trt_5_--Unnamed_372

Genes (11): IFNA14 NPSR1 OR1C1 PLD4 PRKCH PSMC6 RPN2 SGO2 SLC6A1 SRGAP1 SSTR5
Column: pone.0123047.s007.xlsx-Table_S6_C2_CPREACTOME_trt_5_--Unnamed_373

Genes (11): IFNA16 NPW OR1D2 PLD6 PRKCQ PSMD1 RPS10 SKA1 SLC6A11 SRGAP2 TAAR1
Column: pone.0123047.s007.xlsx-Table_S6_C2_CPREACTOME_trt_5_--Unnamed_374

Genes (10): IFNA17 NPY OR1D4 PLIN1 PRKCZ PSMD10 SKA2 SLC6A12 SRGAP3 TAAR2
Column: pone.0123047.s007.xlsx-Table_S6_C2_CPREACTOME_trt_5_--Unnamed_375

Genes (10): IFNA2 NPY1R OR1D5 PLIN2 PRKG1 PSMD11 RPS11 SLC6A14 ST8SIA2 TAAR5
Column: pone.0123047.s007.xlsx-Table_S6_C2_CPREACTOME_trt_5_--Unnamed_376

Genes (11): IFNA21 NPY2R OR1E1 PLTP PRKG2 PSMD12 RPS12 SKP1 SLC6A15 ST8SIA4 TAAR6
Column: pone.0123047.s007.xlsx-Table_S6_C2_CPREACTOME_trt_5_--Unnamed_377

Genes (10): IFNA4 NPY5R OR1E2 PMVK PROC PSMD13 SKP2 SLC6A18 STIP1 TAAR8
Column: pone.0123047.s007.xlsx-Table_S6_C2_CPREACTOME_trt_5_--Unnamed_378

Genes (10): IFNA5 NRAS OR1F1 PNLIP PROS1 PSMD14 SLC6A19 SMARCA5 TAC1 TBL1X
Column: pone.0123047.s007.xlsx-Table_S6_C2_CPREACTOME_trt_5_--Unnamed_379

Genes (11): IFNA6 NTS OR1G1 PNLIPRP2 PSAP PSMD2 RPS13 SLC6A2 SMC1A TAC3 TBL1XR1
Column: pone.0123047.s007.xlsx-Table_S6_C2_CPREACTOME_trt_5_--Unnamed_380

Genes (10): IFNA7 NTSR1 OR1I1 PNPLA2 PSMD3 PTGIR SLC6A20 SMC1B TACR1 TCF12
Column: pone.0123047.s007.xlsx-Table_S6_C2_CPREACTOME_trt_5_--Unnamed_381

Genes (11): IFNA8 NTSR2 OR1J1 PNPLA3 PSMD4 PTK2 RPS14 SLC6A3 SMC3 TACR2 TCF3
Column: pone.0123047.s007.xlsx-Table_S6_C2_CPREACTOME_trt_5_--Unnamed_382

Genes (11): FFAR4 IFNAR1 OR1J2 PNPLA8 PSMD5 PTPN1 RPS15 SLC6A5 SPC24 TACR3 TCF4
Column: pone.0123047.s007.xlsx-Table_S6_C2_CPREACTOME_trt_5_--Unnamed_383

Genes (11): CRIPTO IFNAR2 OBSCN OR1J4 POMC PSMD6 PTPN6 RPS15A SLC6A6 SPC25 TAS1R1
Column: pone.0123047.s007.xlsx-Table_S6_C2_CPREACTOME_trt_5_--Unnamed_384

Genes (10): IFNB1 OPN1LW OR1K1 PLPP1 PSMD7 RAB5A SLC6A7 SSNA1 TAS1R2 TGFB1
Column: pone.0123047.s007.xlsx-Table_S6_C2_CPREACTOME_trt_5_--Unnamed_385

Genes (10): IFNG OPN1MW OR1L1 PLPP3 PSMD8 RAC1 SLC6A9 STAG1 TAS1R3 TGS1
Column: pone.0123047.s007.xlsx-Table_S6_C2_CPREACTOME_trt_5_--Unnamed_386

Genes (11): IFNGR1 OPN1MW2 OR1L3 PLPP2 PSMD9 RAC2 RPS16 SLC7A1 STAG2 TBXA2R TLN1
Column: pone.0123047.s007.xlsx-Table_S6_C2_CPREACTOME_trt_5_--Unnamed_387

Genes (11): IFNGR2 OPN1SW OR1L4 PPARA PSME1 RACGAP1 RPS17 SLC7A10 STAG3 TNF TRH
Column: pone.0123047.s007.xlsx-Table_S6_C2_CPREACTOME_trt_5_--Unnamed_388

Genes (11): IKBKB OPN3 OR1L6 PPARG PSME2 RAD51B RPS18 SLC7A11 SUN2 TREM2 TRHR
Column: pone.0123047.s007.xlsx-Table_S6_C2_CPREACTOME_trt_5_--Unnamed_389

Genes (10): IKBKE OPN4 OR1L8 PPARGC1A PSME4 RAD51C SLC7A2 SYCP1 TRIO TSHB
Column: pone.0123047.s007.xlsx-Table_S6_C2_CPREACTOME_trt_5_--Unnamed_390

Genes (10): IKBKG OPN5 OR1M1 PPARGC1B PSMF1 RAF1 SLC7A3 SYCP2 TRPC3 TSHR
Column: pone.0123047.s007.xlsx-Table_S6_C2_CPREACTOME_trt_5_--Unnamed_391

Genes (11): IL18 OPRD1 OR1N1 PPM1L PTEN RAP1A RPS19 SLC7A5 SYCP3 TRPC4 UTS2
Column: pone.0123047.s007.xlsx-Table_S6_C2_CPREACTOME_trt_5_--Unnamed_392

Genes (10): IL1A OPRK1 OR1N2 PPP1CA PTPN6 RAP1B SLC7A6 SYNE1 TRPC5 UTS2B
Column: pone.0123047.s007.xlsx-Table_S6_C2_CPREACTOME_trt_5_--Unnamed_393

Genes (11): IL1B OPRL1 OR1Q1 PPP1CB PTPRC RAPGEF3 RPS2 SLC7A7 SYNE2 TRPC6 UTS2R
Column: pone.0123047.s007.xlsx-Table_S6_C2_CPREACTOME_trt_5_--Unnamed_394

Genes (11): IL1R1 OPRM1 OR1S1 PPP1CC PVR RAPGEF4 RPS20 SLC7A8 TAOK1 TRPC7 VIP
Column: pone.0123047.s007.xlsx-Table_S6_C2_CPREACTOME_trt_5_--Unnamed_395

Genes (11): HELZ2 IL1R2 NECTIN2 OR10A2 OR1S2 RASGRP1 RPS21 SLC7A9 TERF1 TYROBP VIPR1
Column: pone.0123047.s007.xlsx-Table_S6_C2_CPREACTOME_trt_5_--Unnamed_396

Genes (11): IL1RAP OR10A3 OR2A1 PRKAA2 RAB7A RASGRP2 RPS23 SLC8A1 TERF2 UNC5A VIPR2
Column: pone.0123047.s007.xlsx-Table_S6_C2_CPREACTOME_trt_5_--Unnamed_397

Genes (11): IL1RN OR10A4 OR2A12 PRKAB2 RAC1 RCOR1 RPS24 SLC8A2 TERF2IP UNC5B WNT1
Column: pone.0123047.s007.xlsx-Table_S6_C2_CPREACTOME_trt_5_--Unnamed_398

Genes (11): IL2 OR10A5 OR2A14 PRKACA RACGAP1 RHOA RPS25 SLC8A3 TERT UNC5C WNT10A
Column: pone.0123047.s007.xlsx-Table_S6_C2_CPREACTOME_trt_5_--Unnamed_399

Genes (11): IL2RA OR10A6 OR2A2 PRKACB RAET1E RHOB RPS26 SLC9A1 TEX12 UNC5D WNT10B
Column: pone.0123047.s007.xlsx-Table_S6_C2_CPREACTOME_trt_5_--Unnamed_400

Genes (10): IL2RB OR10A7 OR2A25 PRKACG RAF1 RHOG SLC9A2 TFDP1 VASP WNT11
Column: pone.0123047.s007.xlsx-Table_S6_C2_CPREACTOME_trt_5_--Unnamed_401

Genes (10): IL2RG OR10AD1 OR2A4 PRKAG2 RAP1A SCG3 SLC9A3 TINF2 WASL WNT16
Column: pone.0123047.s007.xlsx-Table_S6_C2_CPREACTOME_trt_5_--Unnamed_402

Genes (10): IL3 OR10AG1 OR2A42 PRKD1 RAP1B SELL SLC9A4 TK2 WNT1 WNT2
Column: pone.0123047.s007.xlsx-Table_S6_C2_CPREACTOME_trt_5_--Unnamed_403

Genes (10): IL3RA OR10C1 OR2A5 PSAP RAP1GAP SELP SLC9A5 TP53 WNT10B WNT2B
Column: pone.0123047.s007.xlsx-Table_S6_C2_CPREACTOME_trt_5_--Unnamed_404

Genes (10): IL5 OR10G2 OR2A7 PTDSS1 RAP1GAP2 SERPINA1 SLC9A6 TUBA1A WNT3 YWHAB
Column: pone.0123047.s007.xlsx-Table_S6_C2_CPREACTOME_trt_5_--Unnamed_405

Genes (9): IL5RA OR10G3 OR2AE1 PTDSS2 RAPGEF3 SERPINB2 SLC9A7 TUBA4A WNT3A
Column: pone.0123047.s007.xlsx-Table_S6_C2_CPREACTOME_trt_5_--Unnamed_406

Genes (9): IL6 OR10G4 OR2AG1 PTEN RAPGEF4 SERPINC1 SLC9A8 TUBB WNT4
Column: pone.0123047.s007.xlsx-Table_S6_C2_CPREACTOME_trt_5_--Unnamed_407

Genes (10): IL6R OR10G7 OR2AK2 RASGRP1 RBP2 RPS27 SERPINE1 SLC9A9 TUBB4A WNT5A
Column: pone.0123047.s007.xlsx-Table_S6_C2_CPREACTOME_trt_5_--Unnamed_408

Genes (10): IL6ST OR10G8 OR2B11 RASGRP2 RDH11 RPS27A SERPINF2 SLCO1A2 TUBB4B WNT6
Column: pone.0123047.s007.xlsx-Table_S6_C2_CPREACTOME_trt_5_--Unnamed_409

Genes (8): IL7 OR10G9 OR2B2 RASGRP3 RORA SERPING1 SLCO1B1 WNT7A
Column: pone.0123047.s007.xlsx-Table_S6_C2_CPREACTOME_trt_5_--Unnamed_410

Genes (10): IL7R OR10H1 OR2B3 RBCK1 RPS28 RXRA SH2B1 SLCO1B3 TUBG1 WNT7B
Column: pone.0123047.s007.xlsx-Table_S6_C2_CPREACTOME_trt_5_--Unnamed_411

Genes (9): INPPL1 OR10H2 OR2B6 RBX1 SACM1L SH2B2 SLCO1C1 TUBG2 WNT8B
Column: pone.0123047.s007.xlsx-Table_S6_C2_CPREACTOME_trt_5_--Unnamed_412

Genes (9): IP6K2 OR10H3 OR2C1 RCHY1 SAR1B SH2B3 SLCO2A1 TUBGCP2 WNT9A
Column: pone.0123047.s007.xlsx-Table_S6_C2_CPREACTOME_trt_5_--Unnamed_413

Genes (9): IRAK1 OR10H4 OR2C3 REL SC5D SHC1 SLCO2B1 TUBGCP3 WNT9B
Column: pone.0123047.s007.xlsx-Table_S6_C2_CPREACTOME_trt_5_--Unnamed_414

Genes (10): IRAK2 OR10H5 OR2D2 RELA RPS29 SCARB1 SIN3A SLCO3A1 TUBGCP5 XCL1
Column: pone.0123047.s007.xlsx-Table_S6_C2_CPREACTOME_trt_5_--Unnamed_415

Genes (9): IRAK3 OR10J1 OR2D3 RICTOR SCP2 SIRPA SLCO4A1 TUBGCP6 XCL2
Column: pone.0123047.s007.xlsx-Table_S6_C2_CPREACTOME_trt_5_--Unnamed_416

Genes (9): IRAK4 OR2F1 RILP RPS3 SDC1 SIRPG SLCO4C1 TYMS XCR1
Column: pone.0123047.s007.xlsx-Table_S6_C2_CPREACTOME_trt_5_--Unnamed_417

Genes (9): IRF1 OR10J5 OR2F2 RIPK2 RPS3A SGMS1 SLC16A1 STEAP3 UBA52
Column: pone.0123047.s007.xlsx-Table_S6_C2_CPREACTOME_trt_5_--Unnamed_418

Genes (9): IRF2 OR10K1 OR2G2 RNF123 RPS4X SGMS2 SLC16A3 TCIRG1 UBE2C
Column: pone.0123047.s007.xlsx-Table_S6_C2_CPREACTOME_trt_5_--Unnamed_419

Genes (9): IRF3 OR10K2 OR2G3 RNF138 RPS4Y1 SGPL1 SLC16A8 TF UBE2D1
Column: pone.0123047.s007.xlsx-Table_S6_C2_CPREACTOME_trt_5_--Unnamed_420

Genes (9): IRF4 OR10P1 OR2G6 RNF144B RPS5 SGPP1 SLC3A2 TFRC UBE2E1
Column: pone.0123047.s007.xlsx-Table_S6_C2_CPREACTOME_trt_5_--Unnamed_421

Genes (9): IRF5 OR10Q1 OR2H1 RNF182 RPS6 SGPP2 SLC7A10 TPR UBE2I
Column: pone.0123047.s007.xlsx-Table_S6_C2_CPREACTOME_trt_5_--Unnamed_422

Genes (8): IRF6 OR10R2 OR2J3 RNF220 RPS7 SIN3A SLC7A11 WEE1
Column: pone.0123047.s007.xlsx-Table_S6_C2_CPREACTOME_trt_5_--Unnamed_423

Genes (8): IRF7 OR10S1 OR2K2 RNF25 RPS8 SIN3B SLC7A5 WRAP53
Column: pone.0123047.s007.xlsx-Table_S6_C2_CPREACTOME_trt_5_--Unnamed_424

Genes (7): IRF8 OR10T2 OR2L13 RNF34 SLC10A1 SLC7A6 XPO1
Column: pone.0123047.s007.xlsx-Table_S6_C2_CPREACTOME_trt_5_--Unnamed_425

Genes (8): IRF9 OR10V1 OR2L2 RNF4 RPS9 SLC10A2 SLC7A7 YWHAE
Column: pone.0123047.s007.xlsx-Table_S6_C2_CPREACTOME_trt_5_--Unnamed_426

Genes (8): IRS1 OR10W1 OR2L3 RNF41 RPSA SLC25A1 SLC7A8 YWHAG
Column: pone.0123047.s007.xlsx-Table_S6_C2_CPREACTOME_trt_5_--Unnamed_427

Genes (7): IRS2 OR10X1 OR2L8 RNF6 SLC25A17 SLC7A9 ZW10
Column: pone.0123047.s007.xlsx-Table_S6_C2_CPREACTOME_trt_5_--Unnamed_428

Genes (7): ISG15 OR10Z1 OR2M2 RPS27A SLC25A20 SLC8A1 ZWILCH
Column: pone.0123047.s007.xlsx-Table_S6_C2_CPREACTOME_trt_5_--Unnamed_429

Genes (7): ISG20 OR11A1 OR2M3 SAMM50 SLC27A1 SLC8A2 ZWINT
Column: pone.0123047.s007.xlsx-Table_S6_C2_CPREACTOME_trt_5_--Unnamed_430

Genes (7): ITGAL OR11G2 OR2M4 RPS6KB2 SAR1B SLC27A2 SLC8A3
Column: pone.0123047.s007.xlsx-Table_S6_C2_CPREACTOME_trt_5_--Unnamed_431

Genes (7): ITGAV OR14A16 OR2M5 SAE1 SEC11A SLC27A5 SOD1
Column: pone.0123047.s007.xlsx-Table_S6_C2_CPREACTOME_trt_5_--Unnamed_432

Genes (7): ITGB1 OR14C36 OR2M7 SAR1B SEC11C SLC44A1 SOS1
Column: pone.0123047.s007.xlsx-Table_S6_C2_CPREACTOME_trt_5_--Unnamed_433

Genes (6): ITGB2 OR14J1 OR2S2 SEC13 SLC44A2 SPARC
Column: pone.0123047.s007.xlsx-Table_S6_C2_CPREACTOME_trt_5_--Unnamed_434

Genes (6): ITGB5 OR14K1 OR2T1 SEC23A SLC44A3 SPN
Column: pone.0123047.s007.xlsx-Table_S6_C2_CPREACTOME_trt_5_--Unnamed_435

Genes (6): ITGB7 OR1A1 OR2T10 SEC24B SLC44A4 SRC
Column: pone.0123047.s007.xlsx-Table_S6_C2_CPREACTOME_trt_5_--Unnamed_436

Genes (6): ITK OR1A2 OR2T11 SEC24C SLC44A5 SRGN
Column: pone.0123047.s007.xlsx-Table_S6_C2_CPREACTOME_trt_5_--Unnamed_437

Genes (6): ITPR2 OR1B1 OR2T12 SEC24D SLCO1A2 STIM1
Column: pone.0123047.s007.xlsx-Table_S6_C2_CPREACTOME_trt_5_--Unnamed_438

Genes (6): ITPR3 OR1C1 OR2T2 SEC31A SLCO1B1 STX4
Column: pone.0123047.s007.xlsx-Table_S6_C2_CPREACTOME_trt_5_--Unnamed_439

Genes (6): JAK1 OR1D2 OR2T27 SEC61A1 SLCO1B3 STXBP3
Column: pone.0123047.s007.xlsx-Table_S6_C2_CPREACTOME_trt_5_--Unnamed_440

Genes (6): JAK2 OR1D4 OR2T29 SEC61A2 SMARCD3 SYK
Column: pone.0123047.s007.xlsx-Table_S6_C2_CPREACTOME_trt_5_--Unnamed_441

Genes (6): JAK3 OR1D5 OR2T3 SEC61B SMPD1 TBXA2R
Column: pone.0123047.s007.xlsx-Table_S6_C2_CPREACTOME_trt_5_--Unnamed_442

Genes (6): JUN OR1E1 OR2T33 SEC61G SMPD2 TEK
Column: pone.0123047.s007.xlsx-Table_S6_C2_CPREACTOME_trt_5_--Unnamed_443

Genes (7): KEAP1 OR1E2 OR2T34 SELL SEMA6D SMPD3 TF
Column: pone.0123047.s007.xlsx-Table_S6_C2_CPREACTOME_trt_5_--Unnamed_444

Genes (7): KIF11 OR1F1 OR2T35 SH3GL2 SLC25A12 SMPD4 TFPI
Column: pone.0123047.s007.xlsx-Table_S6_C2_CPREACTOME_trt_5_--Unnamed_445

Genes (7): KIF15 OR1G1 OR2T4 SH3KBP1 SLC25A13 SPHK1 TGFB1
Column: pone.0123047.s007.xlsx-Table_S6_C2_CPREACTOME_trt_5_--Unnamed_446

Genes (7): KIF18A OR1I1 OR2T5 SHC1 SLC25A4 SPHK2 TGFB2
Column: pone.0123047.s007.xlsx-Table_S6_C2_CPREACTOME_trt_5_--Unnamed_447

Genes (7): KIF20A OR1J1 OR2V2 SIPA1 SLC25A6 SPTLC1 TGFB3
Column: pone.0123047.s007.xlsx-Table_S6_C2_CPREACTOME_trt_5_--Unnamed_448

Genes (7): KIF22 OR1J2 OR2W1 SKP1 SPCS1 SPTLC2 THBD
Column: pone.0123047.s007.xlsx-Table_S6_C2_CPREACTOME_trt_5_--Unnamed_449

Genes (7): KIF23 OR1J4 OR2W3 SKP2 SPCS2 SQLE THBS1
Column: pone.0123047.s007.xlsx-Table_S6_C2_CPREACTOME_trt_5_--Unnamed_450

Genes (7): KIF26A OR1K1 OR2Y1 SMURF1 SPCS3 SRD5A1 THPO
Column: pone.0123047.s007.xlsx-Table_S6_C2_CPREACTOME_trt_5_--Unnamed_451

Genes (7): KIF2A OR1L1 OR2Z1 SMURF2 SPHK1 SRD5A2 TIMP1
Column: pone.0123047.s007.xlsx-Table_S6_C2_CPREACTOME_trt_5_--Unnamed_452

Genes (7): KIF2B OR1L3 OR3A1 SOCS1 SRD5A3 SRP14 TLN1
Column: pone.0123047.s007.xlsx-Table_S6_C2_CPREACTOME_trt_5_--Unnamed_453

Genes (7): KIF2C OR1L4 OR3A2 SOCS3 SREBF1 SRP19 TMSB4X
Column: pone.0123047.s007.xlsx-Table_S6_C2_CPREACTOME_trt_5_--Unnamed_454

Genes (7): KIF3B OR1L6 OR3A3 SOS1 SREBF2 SRP54 TP53
Column: pone.0123047.s007.xlsx-Table_S6_C2_CPREACTOME_trt_5_--Unnamed_455

Genes (6): KIF3C OR1L8 SPSB1 SRP68 STAR TREM1
Column: pone.0123047.s007.xlsx-Table_S6_C2_CPREACTOME_trt_5_--Unnamed_456

Genes (7): KIF4A OR1M1 OR4A15 SPSB2 SRP72 STARD4 TRPC3
Column: pone.0123047.s007.xlsx-Table_S6_C2_CPREACTOME_trt_5_--Unnamed_457

Genes (7): KIF4B OR1N1 OR4A16 SPSB4 SRP9 STARD5 TRPC6
Column: pone.0123047.s007.xlsx-Table_S6_C2_CPREACTOME_trt_5_--Unnamed_458

Genes (6): KIF5A OR1N2 OR4A47 SPTBN2 STARD6 TRPC7
Column: pone.0123047.s007.xlsx-Table_S6_C2_CPREACTOME_trt_5_--Unnamed_459

Genes (7): KIF5B OR1Q1 OR4A5 SRC SRPRA STS TUBA4A
Column: pone.0123047.s007.xlsx-Table_S6_C2_CPREACTOME_trt_5_--Unnamed_460

Genes (7): KIFAP3 OR1S1 OR4B1 SRPRB STIM1 SULT2A1 VAV1
Column: pone.0123047.s007.xlsx-Table_S6_C2_CPREACTOME_trt_5_--Unnamed_461

Genes (7): KIR2DL1 OR1S2 OR4C11 SSR1 STUB1 SUMF1 VAV3
Column: pone.0123047.s007.xlsx-Table_S6_C2_CPREACTOME_trt_5_--Unnamed_462

Genes (7): KIR2DL2 OR2A1 OR4C12 SSR2 SUMF2 SYK VCL
Column: pone.0123047.s007.xlsx-Table_S6_C2_CPREACTOME_trt_5_--Unnamed_463

Genes (7): KIR2DL3 OR2A12 OR4C13 SSR3 SYNJ1 TAB2 VEGFA
Column: pone.0123047.s007.xlsx-Table_S6_C2_CPREACTOME_trt_5_--Unnamed_464

Genes (7): KIR2DL4 OR2A14 OR4C15 SSR4 SYNJ2 TAP1 VEGFB
Column: pone.0123047.s007.xlsx-Table_S6_C2_CPREACTOME_trt_5_--Unnamed_465

Genes (6): KIR2DS1 OR2A2 OR4C16 ST3GAL1 TAP2 VEGFC
Column: pone.0123047.s007.xlsx-Table_S6_C2_CPREACTOME_trt_5_--Unnamed_466

Genes (7): ELOC KIR2DS2 OR2A25 OR4C3 ST3GAL2 TBL1X VPS45
Column: pone.0123047.s007.xlsx-Table_S6_C2_CPREACTOME_trt_5_--Unnamed_467

Genes (6): KIR3DL1 OR2A4 OR4C6 ST3GAL3 TBL1XR1 VWF
Column: pone.0123047.s007.xlsx-Table_S6_C2_CPREACTOME_trt_5_--Unnamed_468

Genes (7): ELOB KIR3DL2 OR2A42 OR4D1 ST6GAL1 TEAD1 WDR1
Column: pone.0123047.s007.xlsx-Table_S6_C2_CPREACTOME_trt_5_--Unnamed_469

Genes (7): KLC1 OR2A5 OR4D11 ST6GALNAC2 TEAD2 THEM4 WEE1
Column: pone.0123047.s007.xlsx-Table_S6_C2_CPREACTOME_trt_5_--Unnamed_470

Genes (7): KLC2 OR2A7 OR4D2 PEDS1-UBE2V1 ST6GALNAC3 TEAD3 YES1
Column: pone.0123047.s007.xlsx-Table_S6_C2_CPREACTOME_trt_5_--Unnamed_471

Genes (7): KLC3 OR2AE1 OR4D5 ST6GALNAC4 TEAD4 TNFRSF14 YWHAZ
Column: pone.0123047.s007.xlsx-Table_S6_C2_CPREACTOME_trt_5_--Unnamed_472

Genes (7): KLC4 OR2AG1 OR4D6 ST8SIA2 TECR TPP2 ZFPM1
Column: pone.0123047.s007.xlsx-Table_S6_C2_CPREACTOME_trt_5_--Unnamed_473

Genes (7): KLHL13 OR2AK2 OR4D9 ST8SIA3 TGS1 TRAF6 ZFPM2
Column: pone.0123047.s007.xlsx-Table_S6_C2_CPREACTOME_trt_5_--Unnamed_474

Genes (7): KLHL20 OR2B11 OR4E2 RBSN ST8SIA6 TIAM2 TRAT1
Column: pone.0123047.s007.xlsx-Table_S6_C2_CPREACTOME_trt_5_--Unnamed_475

Genes (6): KLHL9 OR2B2 OR4F15 STS TM7SF2 TRIB3
Column: pone.0123047.s007.xlsx-Table_S6_C2_CPREACTOME_trt_5_--Unnamed_476

Genes (6): KLRC1 OR2B3 OR4F16 STT3A TNFRSF21 TRIM11
Column: pone.0123047.s007.xlsx-Table_S6_C2_CPREACTOME_trt_5_--Unnamed_477

Genes (6): KLRD1 OR2B6 OR4F17 SUMF1 TPTE2 TRIM21
Column: pone.0123047.s007.xlsx-Table_S6_C2_CPREACTOME_trt_5_--Unnamed_478

Genes (6): KLRK1 OR2C1 OR4F29 SUMF2 TRIB3 TRIM32
Column: pone.0123047.s007.xlsx-Table_S6_C2_CPREACTOME_trt_5_--Unnamed_479

Genes (5): KPNA1 OR2C3 OR4F3 TRIM36 TXNRD1
Column: pone.0123047.s007.xlsx-Table_S6_C2_CPREACTOME_trt_5_--Unnamed_480

Genes (5): KPNA2 OR2D2 TBCA TRIM37 UGCG
Column: pone.0123047.s007.xlsx-Table_S6_C2_CPREACTOME_trt_5_--Unnamed_481

Genes (6): KPNA3 OR2D3 OR4F5 TBCB TRIM63 UGT1A9
Column: pone.0123047.s007.xlsx-Table_S6_C2_CPREACTOME_trt_5_--Unnamed_482

Genes (6): KPNA4 OR2F1 OR4F6 TBCC TRIM9 VAC14
Column: pone.0123047.s007.xlsx-Table_S6_C2_CPREACTOME_trt_5_--Unnamed_483

Genes (6): KPNA5 OR2F2 OR4K1 TBCD TRIP12 VAPA
Column: pone.0123047.s007.xlsx-Table_S6_C2_CPREACTOME_trt_5_--Unnamed_484

Genes (6): KPNB1 OR2G2 OR4K13 TBCE TSC2 VAPB
Column: pone.0123047.s007.xlsx-Table_S6_C2_CPREACTOME_trt_5_--Unnamed_485

Genes (6): KRAS OR2G3 OR4K14 TCP1 TYROBP WWTR1
Column: pone.0123047.s007.xlsx-Table_S6_C2_CPREACTOME_trt_5_--Unnamed_486

Genes (6): LAT OR2G6 OR4K15 TIMM10 UBA1 YAP1
Column: pone.0123047.s007.xlsx-Table_S6_C2_CPREACTOME_trt_5_--Unnamed_487

Genes (5): LBP OR2H1 OR4K17 TIMM13 UBA2
Column: pone.0123047.s007.xlsx-Table_S6_C2_CPREACTOME_trt_5_--Unnamed_488

Genes (5): LCK OR2J3 OR4K2 TIMM17A UBA3
Column: pone.0123047.s007.xlsx-Table_S6_C2_CPREACTOME_trt_5_--Unnamed_489

Genes (5): LCP2 OR2K2 OR4K5 TIMM17B UBA5
Column: pone.0123047.s007.xlsx-Table_S6_C2_CPREACTOME_trt_5_--Unnamed_490

Genes (5): LGALS3 OR2L13 OR4L1 TIMM22 UBA52
Column: pone.0123047.s007.xlsx-Table_S6_C2_CPREACTOME_trt_5_--Unnamed_491

Genes (5): LGMN OR2L2 OR4M1 TIMM23B UBA6
Column: pone.0123047.s007.xlsx-Table_S6_C2_CPREACTOME_trt_5_--Unnamed_492

Genes (5): LILRA1 OR2L3 OR4M2 TIMM44 UBA7
Column: pone.0123047.s007.xlsx-Table_S6_C2_CPREACTOME_trt_5_--Unnamed_493

Genes (5): LILRB1 OR2L8 OR4N2 TIMM50 UBE2A
Column: pone.0123047.s007.xlsx-Table_S6_C2_CPREACTOME_trt_5_--Unnamed_494

Genes (5): LILRB3 OR2M3 OR4N4 TIMM8B UBE2C
Column: pone.0123047.s007.xlsx-Table_S6_C2_CPREACTOME_trt_5_--Unnamed_496

Genes (5): LILRB4 OR2M4 OR4N5 TIMM9 UBE2D1
Column: pone.0123047.s007.xlsx-Table_S6_C2_CPREACTOME_trt_5_--Unnamed_497

Genes (5): LILRB5 OR2M5 OR4P4 TOMM20 UBE2D2
Column: pone.0123047.s007.xlsx-Table_S6_C2_CPREACTOME_trt_5_--Unnamed_498

Genes (5): LNPEP OR2M7 OR4Q3 TOMM22 UBE2D3
Column: pone.0123047.s007.xlsx-Table_S6_C2_CPREACTOME_trt_5_--Unnamed_499

Genes (5): LRR1 OR4B1 OR52B4 UBE3C XRN2
Column: pone.0123047.s007.xlsx-Table_S6_C2_CPREACTOME_trt_5_--Unnamed_527

Genes (268): A1CF A4GALT A4GNT AANAT AARS1 AASS AATF ABAT ABCA1 ABCA2 ABCA4 ABCB4 ABCB9 ABCC8 ABCD2 ABCD3 ABCE1 ABCF1 ABCG1 ABI1 ABI2 ABI3 ABL1 ABLIM1 ABRA ACAA1 ACADM ACADVL ACAN ACD ACE ACE2 ACHE ACIN1 ACLY ACO2 ACOT11 ACOX2 ACR ACSL1 ACSL4 ACTA1 ACTC1 ACTL6A ACTN1 ACTN2 ACVR1 ACVR1B ACVR2B ACVRL1 ADAM10 ADAM12 ADAM9 ADAMTS13 ADAP1 ADAP2 ADCYAP1 ADH7 ADI1 ADM ADORA1 ADORA2A ADORA2B ADRA1A ADRA1D ADRA2A ADRB2 ADRB3 ADRM1 AFAP1L2 AFF2 AGFG1 AGGF1 AGPAT1 AGRN AGRP AGTR1 AGXT AHSA1 AHSG AIF1 AIFM1 AIFM3 AIM2 AIMP1 AIP AIPL1 AK5 AKAP3 AKAP4 AKAP8 AKR1C1 AKR1C2 AKT1 AKT1S1 AKTIP ALAD ALAS2 ALB ALDH18A1 ALDH1A2 ALDH1L1 ALDH3A2 ALDH4A1 ALDH5A1 ALDH8A1 ALDH9A1 ALDOA ALG1 ALG12 ALOX12 ALS2 AMBP AMFR AMIGO1 AMOT ANAPC10 ANAPC2 ANG ANGPTL3 ANGPTL7 ANK1 ANKRD7 ANLN ANXA1 AOX1 AP1M2 AP3B2 APBA1 APBB1 APC APEX1 APOA1 APOA2 APOA4 APOA5 APOBEC3F APOE APOL3 AQP9 ARAP1 ARF6 ARHGAP35 ARHGEF10L ARID1A ARID4A ARL6IP5 ARL8A ART1 AS3MT ASAH1 ASF1A ASIC2 ASMTL ASNS ATF7IP ATG4A ATM ATOX1 ATP1A1 ATP1A4 ATP2A1 ATR ATXN2 ATXN3 AUH AXIN1 AZU1 B3GNT5 B4GALNT1 B4GALNT2 B4GALT1 B4GALT7 BAIAP3 BAK1 BARD1 BAX BBS4 BCAR1 BCAS2 BCL10 BCL2 BCL3 BCL6 BEST1 BET1 BMAL1 BMP2 BMP4 BMPR1B BMX BOLL BPGM BRCA1 BRCA2 BRF1 BTK C2 C5AR1 CADM1 CALCA CARM1 CARTPT CASR CBLB CCKAR CCL2 CD1D CD24 CD276 CD28 CD40LG CD79A CD80 CD81 CD9 CDC23 CDC45 CDH23 CDK11A CDK5R1 CDK7 CDKN1A CDKN1C CDKN2A CDO1 CEBPG CEL CELF1 CEP57 CERS1 CHIA CHMP1A CHRM5 CHST11 CKLF CLCF1 CLDN1 COASY COG2 COL4A2 CPSF1 CREBBP CTDP1 CUBN DAXX DIS3 DMBT1 DUSP16 DYRK2 EDNRA EGFR ELF3 ERCC1 ERCC2 ETF1 EYA2 FAF1 FOLR1 FOXP3 GPAT4 KIF11 MFN2 MYH10 PPARD RTP3 SDHAF3 SERINC1
Column: pone.0123047.s004.xlsx-Table_S3_C5_BP_trt_5_-_trt_0-Geneset_genes
Caption: Romer Biological Process gene set analysis comparing 5 mg/kg morphine (trt5) to control (trt0).(XLSX)  Click here for additional data file

Paper: PMC4386824 (part 17 of 41)
